Gene lists read by software from the paper's tables and supplementary files (Rummagene). Names were converted to human gene symbols, whatever the organism studied; row order is not kept.

Genes (9): ID4, KDR, IL1A, VEZT, GREB1, SYNE1, WNT4, FSHB, ETAA1
Column: ijms-22-06083.nxml--Nearest_TSS
Caption: already clumped. Detailed information on the selected SNPs in exposure data is shown on **Table 4**  Summary information on endometriosis SNPs used as genetic instruments for the 2SMR analysis. SNP: single nucleotide polymorphism; Chr.: chromosome; TSS: transcription start site; EAF: effect allele frequency; SE: standard error. SNPs are ordered based on ascending p-valuesGREB1WNT4KDRIntergenicCDKN2B-AS1SYNE1FSHBIL1AID4ETAA1VEZT

Paper: PMC8200110
